Source: Rummagene, which extracts columns of genes from supplementary tables. Genes are given as human symbols even where the study used another organism, and not in the table's order.

Genes (6): PGK1, ACTB, RPLP0, GAPDH, PPIA, HPRT1
Column: 1471-2199-10-72.nxml--Gene
Caption: PGK1, PPIA and RPLP0 of varying functional classes (for full gene information see Table **2**)  Function of candidate normalisation genesACTBGAPDHHPRTPGK1PPIARPLP0

Paper: PMC2721835
